Gene lists read by software from the paper's tables and supplementary files (Rummagene). Names were converted to human gene symbols, whatever the organism studied; row order is not kept.

Genes (6): TP53, CD74, MSH2, NF1, NFKBIA, FGF3
Column: CTM2-14-e1624-s002.docx-0-Table_S2_Genes_mutations_detected_by_targeted_next-generation_sequencing_3

Genes (1155): PRTN3, KRT18, KPLCE, AP2B1, RAN, PA2G4, STX7, ORM1, HAS1, SPTA1, EIF4A1, CAMP, TLN1, VASP, F10, EPB42, RPL29, LASP1, PLTP, CAVIN2, SERPINA1, ACTR3, NCCRP1, ZG16B, VDAC1, SERPINA12, CEMIP, SRSF1, DCXR, MFGE8, WARS1, IGF2R, ITGB2, GPX1, DLST, CTSB, ANGPTL8, PEBP4, RPN2, HPR, OIT3, EIF3F, LYPLA1, TGM3, TRPV2, C4B, COL6A2, BLVRB, SELP, EEF1B2, CETP, ITGA2B, GP5, ITPR1, PERP, COLEC11, THBS1, PACSIN2, PTGDS, ERAP1, LCP1, CFD, PRDX2, COG3, RAB8B, CD36, ADH1B, CYCS, PRNP, PLA2G7, RHCE, HLA-DRB1, LRRC47, BIN2, ATL3, SERPING1, ACTA1, MYOC, PHGDH, THBS4, KPRP, BZW1, GNG2, EIF5, SERPINB1, PRDX3, ANK1, PCOLCE2, RAB6B, HSP90AA1, IPO7, MCAM, SLPI, LRG1, COL6A1, RPL12, HSPA5, GAPDH, CD99, ITM2B, HNRNPD, RPS3, EIF5A, PRG4, GCC2, C8B, GDI2, RAB7A, PXDNL, COL5A3, PSMB1, SEMA3B, ABCF1, MUCL1, RAP2B, SAA1, LTF, ASPH, HSPA1A, RPL4, PDGFRL, JUP, FBN1, FBLN7, IGFBP7, PSMA5, METAP2, INHBB, PRXL2A, PROC, ADD1, TREML1, ATP6V1A, IDH2, NPL, CALR, CRTAC1, MMP3, CAP1, SCRN3, CTSL, C2, PTPRC, COLEC10, GM2A, CDC42, ATP2A3, PPIB, MXRA5, IQGAP2, SERPINA11, NAP1L4, VCP, GSR, CST3, GPC1, SEPTIN2, GBA1, MST1, SPRR1A, CTHRC1, LIMS1, AZU1, VAT1, RARRES2, VARS1, PF4, PSMB4, NPM1, LRP1, SAA2, RNASE4, IARS1, SYNCRIP, LYZ, MDK, ARPC5, MPDU1, FKBP3, SLC4A1, ILF3, PCBP2, HRG, ITIH2, ORM2, UBA1, GNB1, HSPB1, CAND1, APOA2, NRROS, PSMB2, CP, AP2M1, APOC1, SERPINA6, SEPTIN9, HSPE1, CAPNS1, ANXA5, TUBA8, ATP5F1B, LGALS7, APOF, COL18A1, DOCK11, GGCT, SERPINA3, CD47, S100A4, GGH, RPL7A, ELN, IDE, APCS, SHBG, GUCY1A1, KRT33B, SBF2, GSTP1, TFPI, MPP1, GLRX, CD14, DARS1, C7, COL14A1, SUCLG1, LGALS3BP, DSC1, SYPL1, KRT13, RAP1B, APOB, EIF2S2, RPS7, HNRNPK, ITIH3, AK1, CFHR1, EIF4B, SERPINA5, TXNDC5, CFP, HYOU1, UBAC1, ERP44, SRGN, EIF3J, LY6G6F, LGALS1, PDGFA, ADD2, CIRBP, PSMD2, APOA5, VWF, PECAM1, CNDP1, SEPTIN11, CA1, ACLY, RUNDC3A, PCOLCE, PBXIP1, CDH1, C1QC, RTRAF, APOL1, CCL18, ALDH9A1, GLIPR2, BID, HPX, DNAJC3, MRS2, ARHGAP4, CD55, FERMT2, RCC2, DNASE1L3, TXN, C4A, CCN3, SVEP1, TUBA3E, RAC1, RBMX, CORO1A, CCL21, C1QA, GEMIN2, AGO2, PDGFB, PDLIM1, HNRNPA2B1, H1-4, COL4A1, VTN, RPS13, CAPN1, HABP2, SPRR2G, GC, BDNF, ITIH4, AGT, LSM3, KRTDAP, RHOA, RARS1, ATP5F1A, SERPINB2, MASP2, MMP19, PRSS2, ANXA2, SPP1, PGLYRP2, CALML5, PSMA7, MARCKS, GGT5, AOC3, CFHR4, GSTO1, BIN1, RTCB, APEH, RELN, UBAP2L, RPL6, ITIH1, ANTXR1, PIN4, KRT78, F5, RAP1A, COL16A1, IQGAP1, AMBP, PSMA1, KRT77, AP2A1, STOM, KRT9, MBL2, CISD2, INPP5D, DIAPH1, CARS1, FLOT2, TGFBI, KRT71, PGRMC1, OXSR1, VDAC3, APMAP, MYL4, GYPC, PGK1, FUS, CTSC, DSC3, DPP4, IFI27, EPRS1, SLK, PLXDC2, SNX2, FCGR3A, ACTB, SNRPD2, YWHAE, C4BPA, SBSN, MPIG6B, RPS24, KRT86, KRT14, A1BG, MACF1, MINPP1, MGAT1, CXCL14, SERPINB7, ACO2, TFRC, VIT, GPD2, TUBA4A, DIPK2A, RAB10, FERMT3, ANTXR2, RHOF, CANX, SFRP2, ENO1, ADGRG6, DOCK2, KRT15, PTPRJ, COPA, SERPINB12, SERPIND1, C5, COL6A3, RAB21, BLMH, MIF, CFHR5, LUM, ILK, GP1BA, PLEKHF2, CCN2, ALDH16A1, RAB14, CRIP1, TPM3, ADAMDEC1, SRC, FETUB, PCDH12, IGF2, SNRPD3, SPRR1B, B3GNT5, FYB1, DTD1, CAPZA1, KPNB1, PDGFC, HSP90AB1, EWSR1, RASA3, NID1, F2, ABI3BP, COCH, TUBB, CFL1, NME2, RPS9, AIMP1, CDSN, RPSA, PFKL, FAT1, STXBP2, BCAP31, SELENOP, C6orf120, TAGLN2, SAA4, MAN1A1, CCT6A, DDX3X, GNB4, DNAJB11, RTN4, TCP1, CYB5R3, PCSK6, CDH5, APOC3, ACADVL, ANG, CLTC, C3, SERPINC1, AZGP1, HNRNPC, COL4A2, MYL1, KRT6B, PHB2, SEPTIN7, CTSS, CXCL10, IHH, CNST, HRNR, ATRN, MOGS, CFI, RPS2, MAL2, ATP11C, SPP2, AHNAK2, PSMC1, HSD17B4, LMNA, AHSG, F13A1, TPI1, OAF, KRT28, SERPINA7, TFPI2, PRDX5, BTD, BPIFA1, VCAM1, ALOX12B, APOD, FCGBP, CCL5, DNAJB9, SSR4, PCSK9, PTBP1, TF, CD248, HMGB1, GTPBP1, ACTN1, DYNC1H1, SAE1, DNAJA4, F13B, PSMD8, RPS16, HNRNPA1, EEF1D, LPL, COQ8A, APOM, LSM4, KRT31, APOA1, CTSV, PRPS1, NSF, GNAI2, KRT2, SYNGR2, LDHA, BTF3, CD109, CALM1, PADI4, CAPN2, CS, PLA1A, INF2, ROCK2, H2BC26, PPP2R1A, FRZB, ALB, FGFBP2, PZP, PTPRS, RPL11, SSB, CLTA, ACTBL2, SOD2, TMED9, NAP1L1, ALDH1A1, APRT, TRIP10, NOTCH3, MMRN2, SACM1L, RPS20, RPLP0, SPINK5, ANGPTL3, YWHAB, TUBB4B, LECT2, YWHAZ, CHRDL1, ANGPTL6, GOLT1B, UGGT1, GOT2, NUCLEOLIN, GSN, MADCAM1, KLKB1, ACTR2, SCGB3A2, RAB27B, PRDX1, EIF2S1, CXCL12, PIP, ATE1, COG4, RAB8A, CEACAM5, EMC7, DDX1, CTSG, DBN1, INHBC, ATP2A2, CSNK1A1, PDCD10, TPM4, PIGR, SDR9C7, RPS25, GP9, NRP1, TNFAIP8, RTN3, PDHB, PFN1, ADAMTS13, ITGB3, TTR, GP1BB, SOST, CRISPLD1, HDGF, LPA, EIF6, PMM2, VPS4A, ALAD, PABPC1, NAGK, KRAS, TNXB, GLTPD2, ARG1, TGFB1, TMOD1, POSTN, PARK7, SAR1A, KIF2A, MYH10, PLXDC1, PDIA4, TOR1A, HPCAL1, HGFAC, CLINT1, KRT72, LTBP1, FGA, JCHAIN, YWHAH, ACTN4, NPEPPS, ANXA1, LMAN2, MARCKSL1, AGER, FBLN1, AMY2A, CAMK1, MYL12A, RBP4, EFEMP1, DDAH2, PRDX4, AKAP13, SUB1, RAB1B, PIP4K2A, APOC2, TGM1, CPN1, PRDX6, SEPTIN5, BPNT2, CHAD, PLIN1, PRKCB, MYL9, HSPD1, PLCB3, RDX, CLEC3B, ACP5, MESD, MPO, C8G, KRT1, F11R, EIF1AY, STK10, RBM3, INHBE, ABI1, GDE1, APOBR, ARPC2, CLU, HK1, PLAT, CYFIP1, F11, CHMP6, SNAP23, CNBP, EIF3B, DECR1, APOC4, YARS1, PON3, RPS5, NACA, PODXL, SERPINA10, VPS13A, MCTS1, C9, HPSE, DCD, SAR1B, CNP, XIRP2, LAMP2, ARF6, ARF4, MGP, PLA2G12B, S100A11, UBE2O, KRT80, TJP2, RPL7, LCAT, CLIC1, LY6G6C, IGFBP2, CD8A, CPA4, CSE1L, FAM177A1, IGFBP6, ITGAM, RO60, CPNE3, RNASE3, ERFE, C4BPB, CASP14, OLFML3, KRT23, TMEM43, CD5L, ITGA2, SLC25A5, APEX1, DBT, ALOXE3, PLEK, EPB41, PF4V1, TGFB1I1, TUBB1, F8, SERPINE2, KRT10, PLEC, GSDMA, PDIA5, ATPAF1, PCMT1, EEF1G, EIF4G1, DMKN, GPX3, DOCK8, HLA-B, RPL23, PDLIM7, ASPN, EIF3A, HLA-A, APOE, BPI, PSME1, B2M, PDIA6, RPN1, FLG, H1-5, COL1A2, SKP1, H2AX, STIP1, SMOC1, DKK3, SRSF7, SHC1, EMILIN1, PARVB, TYMP, PLG, VDAC2, C1orf56, C8A, F12, SFRP1, ECM2, KRT6C, PCBP1, HNRNPA3, GRN, HTRA1, MACROH2A1, MYH7, A2M, RPS27A, MAN2A1, PSMA4, A2ML1, RAB11B, TARS1, DOCK7, APOH, SLC2A3, CFHR2, HMOX1, CD27, RETN, MAOB, HIRIP3, IGLL1, FAP, DDOST, CTSH, G6PD, DSG1, EEF2, LYN, HDLBP, HNRNPAB, ARPC4, MYH14, PSMB3, CXCL9, PSMA2, APOA4, AHNAK, OLFM1, TNFSF13, ATP1A1, BZW2, NARS1, RAB5A, FLNA, RAB6A, CHRDL2, AP3B1, PLA2G2A, NAA20, CKAP5, RPS19, ASPRV1, CORO1C, SRPX, HTATIP2, EIF2S3, EIF3C, LIMK1, ALDOA, TIMP3, C1QB, CNN2, CD99L2, FCN3, CREG1, CHID1, CRP, ATP5F1D, S100A9, CD59, RAC2, HLA-C, PGD, WDR1, BRK1, QSOX1, PFKP, IGFALS, H2BC12L, RPS14, IDH1, ENDOD1, BTF3L4, DDX17, LCN2, CCL16, PSAPL1, HBG1, SERPINB3, IMPDH2, HAL, BSG, OTOG, SELL, NPNT, ATP6AP2, GRK6, CCT7, WDR26, SERPINE1, TMEM109, SFTPB, MSN, KNG1, DENR, UGT2B7, CCT2, SPARC, ST3GAL6, CTSD, RPL22, PPIA, SERPINA4, GALNT2, HHIP, PSMC3, DSP, TBXAS1, LIPC, ICAM2, IVD, CES1, IGFBP5, PGRMC2, SPON1, LDHB, ITGA6, PNP, LBP, HBD, NDUFS1, NDNF, CTTN, GDF15, NOMO2, RPS8, MDH2, IGFBP3, SCGB3A1, PSMB6, FGB, TALDO1, P4HB, CORO1B, CAT, KRT6A, MYH9, ANXA7, ADAMTSL4, SLC3A2, C1R, H4C1, KRT5, CAPZB, POF1B, C1RL, PPBP, LAMA5, GPNMB, RNASE1, MLEC, PLBD1, IQSEC1, APP, DHH, LIPG, CIDEB, RAPGEF1, GDPD3, ANPEP, ME2, IL36G, DMTN, ST6GAL1, FLOT1, CALD1, DNAJA1, HARS1, PPP1CA, TKT, CPN2, PSMC2, KRT16, ST13, AFM, OLA1, TUBAL3, CD9, DNAJA2, BPIFB1, CSRP1, RAB2A, HSPA9, CPM, ITGB1, GLG1, VCL, IGF1, ICAM3, NOTUM, PTPN6, AGL, GNB2, CSTA, SMIM1, SPARCL1, FLG2, HBB, KRT17, PON1, ZYX, CCT5, EHD3, CCL14, PEPD, ILF2, CFH, ATP5MG, PRKAR1A, LAMP1, AHCY, GAPVD1, THY1, RECK, CRISPLD2, FHL1, S100A7, EHD1, KLK7, NAPA, PKP1, RDH11, S100A16, PKM, RAB1A, PSAP, PAICS, F9, CCT4, SERPINF2, SSR1, RPS4X, FGG, LCN1, RAB5C, SPRR2E, CHST13, ARSG, PCYOX1, DNM2, F7, S100A8, SLC2A1, CCT8, IGLL5, COL12A1, ECM1, NAA15, FABP5, ALYREF, ADCY3, CRIP2, RALA, FCN2, HMGB2, PDGFD, UGT2B4, GANAB, GPLD1, EZR, TNIK, PDAP1, YOD1, SERPINB5, C1S, TUBA1C, HP, PROS1, PRKCSH, TTN, VCAN, IGFBP4, CCT3, AMOTL2, CTSA, PLS3, CD44, CPB2, RPS10, PDIA3, ADH4, PSMA3, PSMA6, TPP1, BCHE, HSPA8, BASP1, KRT3, VAPA, ESYT1, FN1, GFAP, RNASE7, SFRP4, RNH1, PROCR, C3orf85, PHB1, S100A14, NIBAN2, SEPTIN6, HBA1, LACRT, YWHAG, ICAM1, FTL, SPTBN1, VIM, TAOK3, CFB, WDR11, MMRN1, MANF, TUFM, SERPINF1, MNDA, NAA25, ARL6IP5, RSU1, ARHGAP18, PSTPIP2, TPM1, SPTB, STK24, ASAH1, HSP90B1, MYL6, COX4I1, MASP1, OLFML1, TMT1A, TOLLIP, PLXNA4, RPS3A, C6
Column: CTM2-14-e1624-s011.xlsx-Table_S4a-ID

Genes (1157): KRT77, ANK1, PBXIP1, ALDH1A1, TRIP10, SUB1, GP5, PSMB4, PERP, DNAJA1, VDAC1, LCP1, KRT71, TFPI2, BLMH, ATPAF1, CFI, COL1A2, ROCK2, IQGAP2, PDGFRL, PCMT1, BRK1, NPM1, LAMP2, NAA25, CAP1, APOC2, C4BPA, COLEC11, SUCLG1, ERFE, SPTBN1, PPP1CA, RPL29, ABCF1, ANGPTL6, FCN2, CD14, ENO1, PSMA7, NOTUM, GP1BB, DSC1, AKAP13, NAA20, TAGLN2, CRP, KRT5, BZW1, ADCY3, CAND1, FHL1, S100A9, LRG1, DIPK2A, RCC2, F11, APOC1, ATP2A2, KPLCE, DOCK11, VCAN, BPIFA1, GGCT, VCL, IARS1, TRPV2, APRT, SNAP23, CLTA, NPNT, ALDH16A1, ST3GAL6, CFP, PIP, SELL, CD44, GSTO1, C1QB, BID, RPL11, CD8A, PTPRC, VIM, CSE1L, SELP, GSR, AK1, LDHB, COL14A1, GAPVD1, TNIK, PLBD1, ATE1, AGT, LACRT, SERPINB7, PRPS1, NIBAN2, CREG1, MMRN1, PACSIN2, KRT2, SERPINA7, ITGA6, LIPG, TLN1, SAE1, METAP2, RO60, CDSN, LIMS1, ACTA1, SPARC, ZYX, SLC4A1, APOC3, SYNCRIP, PFKP, CHRDL2, COQ8A, FAT1, WDR26, SAA1, PCSK6, UBA1, DARS1, EHD1, PPIB, DNAJA4, RPN2, ADD1, S100A16, PSTPIP2, OXSR1, MCAM, ALOXE3, HLA-DRB1, PKM, CST3, KRT10, OLA1, VDAC2, PLCB3, GRK6, C4A, SEPTIN5, PABPC1, SCRN3, PHB1, ORM1, SPP2, EIF3C, EEF1G, PDAP1, HSPE1, PGD, RPS5, EIF6, FTL, PCSK9, CNST, BLVRB, OLFM1, XIRP2, WARS1, F13A1, RPL7, YWHAZ, FAM177A1, MACROH2A1, ASPN, AHCY, SERPINA1, VDAC3, SPTA1, MYL4, LAMA5, HDLBP, TMEM43, LRRC47, ARF4, PSMB3, CFHR2, APOH, YWHAB, PRKCSH, COL6A3, DNM2, AOC3, CAPZA1, SERPINB2, MSN, GFAP, HNRNPC, CPM, SPP1, PGK1, EEF2, ARG1, C4B, PDLIM7, LCN2, KIF2A, CAMP, GC, COL6A1, GTPBP1, SBF2, LASP1, CALML5, RHOA, PXDNL, SNRPB, PLXNA4, MAL2, TUBA1C, SERPINB5, PPIA, IGF2, SPRR1A, C8G, CCN3, RPL4, SDR9C7, CORO1B, DHH, LPL, SERPINA5, CA1, COCH, APOM, HTATIP2, CLIC1, CCL16, AZU1, C7, PRTN3, AGO2, MACF1, ATP11C, PFN1, FGFBP2, TUBA4A, APOA1, YWHAH, PIN4, RNH1, CFL1, CD9, HNRNPK, SEPTIN9, CPB2, ICAM3, RDX, TPM3, SYPL1, FRZB, EIF3J, MDH2, CCT2, EZR, DSG1, SAA4, SKP1, GPNMB, MLEC, COPA, EMILIN1, RETN, SSR4, CLU, RTN4, GYPC, CCL18, ELN, GPC1, CES1, MARCKSL1, H1-5, TUBB, AMOTL2, ALDH9A1, COLEC10, HDGF, A1BG, IVD, KRT31, A2M, TOLLIP, MANF, DCD, GLIPR2, SVEP1, MPDU1, GLTPD2, HBD, FLG2, PSMC2, ERAP1, PRKCB, GSN, TUBB1, C3orf85, CCL14, RPS4X, APOF, TCP1, SEPTIN6, CCN2, MOGS, ITIH4, SPON1, RSU1, NAA15, TUBAL3, COX4I1, AMY2A, ABI3BP, LTBP1, PA2G4, VAPA, SERPINF2, PCYOX1, COL18A1, VPS13A, BDNF, ATP5MG, ATP6AP2, SLPI, PRDX1, HP, YOD1, SFRP4, CXCL9, YWHAE, NRROS, C1RL, ITGB3, CTSC, CANX, RAB11B, TF, RPS3A, MAN2A1, CTTN, RNASE3, RAB6A, RPN1, NCCRP1, CAPN2, PSMB2, EFEMP1, C9, CD59, ASPH, BASP1, IGFALS, HABP2, PROS1, ECM2, VCAM1, RALA, LY6G6C, SLK, APEH, SYNGR2, AP2M1, APOE, LPA, EIF2S3, HNRNPA1, PRSS2, RPS8, SPRR2E, PAICS, OIT3, PTGDS, CD36, PTBP1, LGALS7, AP2B1, TUFM, HGFAC, KRAS, RAN, KRT33B, NOTCH3, KRT3, PHGDH, GPLD1, GM2A, HLA-B, C1QA, SERPINB3, DEFA1, FBN1, DNAJB9, GDF15, TREML1, EIF3B, ATRN, KRT80, HRNR, HSPB1, TUBB4B, MYL9, PLS3, HARS1, HPCAL1, HRG, MMP3, RPS7, SMIM1, STX7, TMOD1, IDE, CCT6A, NPL, VWF, LMNA, PHB2, AHNAK, IPO7, STK10, SERPINA12, RTRAF, PDIA3, ACADVL, MADCAM1, C8B, CS, SFTPB, CFH, ALYREF, ITIH2, IGF1, RPS9, CHID1, PROC, MRS2, PGRMC2, HAL, ASAH1, PIGR, LDHA, TPI1, PPBP, LECT2, DPP4, HSPA9, SOST, MYOC, CYB5R3, PF4V1, IGFBP2, ILK, PEBP4, DDAH2, F10, PADI4, SERPINE1, KRTDAP, SRPX, SERPIND1, ACO2, PDIA4, DNAJB11, EPRS1, KLK7, RNASE4, PRDX6, MYL1, MARCKS, IDH2, IGFBP7, TNFSF13, TUBA8, ADH1B, PSME1, HLA-C, LIMK1, C6, PSMA1, LCN1, TGFBI, INPP5D, PLTP, SSB, ALDOA, STK24, RTCB, ANTXR2, BTD, PDHB, SERPINA11, F9, SERPINF1, NME2, UBAP2L, POF1B, RARRES2, RPS16, F13B, PGLYRP2, TXNDC5, TMED9, MGAT1, MYH10, RPS19, RPS3, LMAN2, ANPEP, TGM3, MYH7, LGALS3BP, KRT28, ALAD, SCGB3A1, MESD, CDC42, SPARCL1, RAP1B, AZGP1, SRSF7, AIMP1, RPS27A, HYOU1, CAT, BPIFB1, TARS1, RAP2B, THBS1, CAVIN2, ATP5F1B, F7, TFPI, ESYT1, RPS25, EPB41, CYCS, CP, COL16A1, GNB4, CNBP, PFKL, VCP, CETP, ITGB2, SFRP1, PRKAR1A, CHRDL1, OAF, LBP, KNG1, H2AJ, ARHGAP4, ICAM1, SRGN, FYB1, RAC1, CXCL14, CXCL10, DMTN, CD27, KRT6A, F5, SACM1L, LY6G6F, APOBR, FCN3, S100A8, IL36G, ECM1, KRT14, BPI, LYPLA1, FAP, CLINT1, APCS, MXRA5, MPP1, RBMX, OTOG, DCXR, CORO1C, GLRX, IQSEC1, ARPC5, TOR1A, TKT, OLFML3, FCGBP, IDH1, LAMP1, PTPRS, PSMA3, LYN, GANAB, HBA1, FN1, IGLL5, AGER, HMOX1, CD99L2, PPP2R1A, RAB8B, PCOLCE2, RAC2, FGG, TIMP3, CLEC3B, DSP, TYMP, TFRC, RPSA, MNDA, SPTB, YWHAG, VARS1, IGLL1, PON3, CD99, NID1, PLA2G7, VPS4A, PIP4K2A, HNRNPAB, SERPINA3, PSMB6, CSNK1A1, CKAP5, VTN, CDH1, PLAT, PRNP, CD55, RPS10, DOCK7, C3, NACA, ITGB1, GBA1, ILF2, A2ML1, F12, WDR1, KRT78, MYH14, CALM1, VAT1, DDOST, CRIP1, SERPINB1, HPSE, F8, PRXL2A, INHBC, CIDEB, EIF3A, PSMD8, CAPNS1, ITIH1, PEPD, ANXA7, CTSD, DKK3, RPL7A, LIPC, PDLIM1, S100A4, SERPINB12, CRTAC1, CPNE3, CHST13, ITGA2B, C2, CFHR1, RAB5C, C8A, ADH4, LSM3, GLG1, RAPGEF1, OLFML1, ADAMDEC1, PSMA5, CCT8, HHIP, MBL2, NRP1, SLC2A1, AGL, MCTS1, ACTN4, B2M, CAMK1, RAB21, APOB, DOCK8, PLXDC1, RPS20, PCDH12, RAB1B, KRT6C, LSM4, PDGFC, SLC3A2, ACTR2, NUCLEOLIN, COL6A2, F2, SHC1, LTF, BTF3, INF2, UGT2B7, UGGT1, RPS2, STOM, DSC3, EWSR1, CIRBP, GDI2, BIN2, KRT18, HSP90AA1, PTPRJ, RAB1A, CFD, C1S, FERMT2, SERPINA4, EHD3, DTD1, LGALS1, TUBA3E, CPA4, THY1, LCAT, ARSG, ATP6V1A, FETUB, GP9, QSOX1, CRISPLD2, DDX17, EIF2S1, AP2A1, PSMC1, GGT5, PARK7, S100A14, EEF1A1, INHBB, PODXL, NOMO2, BSG, F11R, MINPP1, HIRIP3, PDGFA, RPS24, UBAC1, RUNDC3A, TMEM109, ALOX12B, AHNAK2, JUP, GSTP1, DYNC1H1, CYFIP1, RBM3, CRISPLD1, TBXAS1, DDX3X, MAOB, RAB8A, CARS1, HSPD1, RECK, CCT5, ENDOD1, DBT, CSRP1, KRT17, LYZ, HPX, SPRR1B, SELENOP, PCBP1, EEF1D, CORO1A, ACTN1, GOT2, SMOC1, INHBE, ADAMTS13, EEF1B2, CTSG, BPNT2, CTHRC1, SBSN, RTN3, KRT72, SRSF1, CCT3, RPL12, RPS14, COL4A1, SERPINE2, ERP44, DOCK2, PLEKHF2, ADD2, MGP, DIAPH1, GNB2, CLTC, EPB42, CALR, TALDO1, GNG2, YARS1, HBG1, CTSH, H2BC26, SAR1A, DNASE1L3, EIF3F, C1QC, NAP1L4, SPRR2G, KRT23, APMAP, PKP1, MYL12A, SRC, HNRNPA3, PSMA6, CRIP2, ANXA1, RNASE1, ACTBL2, GP1BA, SOD2, NAP1L1, DDX1, AHSG, IGFBP5, SFRP2, MASP2, TGFB1, CSTA, ANXA2, CFHR5, RELN, BCHE, RHCE, ITIH3, B3GNT5, GPX1, TTN, HSP90AB1, MYL6, UGT2B4, PSMB1, TJP2, CNDP1, RAB14, ANGPTL8, PTPN6, MDK, PECAM1, GPX3, COL4A2, RAB5A, PSAP, WDR11, TPP1, IGFBP4, ABI1, HPR, COG3, GGH, DNAJA2, G6PD, H1-4, CCT4, COL12A1, CFHR4, FLOT2, HK1, C1orf56, P4HB, SERPINC1, PLEC, HLA-A, CALD1, CAPZB, GNB1, RAB27B, APOA5, SPINK5, RAB6B, RPS13, CHAD, SEPTIN7, COG4, ATP5F1A, PRDX2, GRN, FUS, GEMIN2, UBE2O, PSAPL1, S100A7, CD109, GDE1, CCT7, CNP, HSPA5, SAA2, RHOF, GDPD3, DNAJC3, CTSV, RPLP0, KRT9, COL5A3, GAPDH, RBP4, LUM, PLIN1, KPNB1, SNRPD3, SNX2, CD248, RDH11, PGRMC1, ARPC2, RASA3, IGFBP3, FABP5, FBLN7, MUCL1, PLA1A, CAPN1, PRG4, KRT16, HMGB1, ITM2B, NDUFS1, MPIG6B, LRP1, ORM2, C4BPB, HSD17B4, PNP, NAGK, TTR, ACTR3, SERPINA6, NAPA, FLG, APOL1, SHBG, ADGRG6, TGM1, FLOT1, MMRN2, TAOK3, C6orf120, PLA2G12B, DENR, THBS4, CXCL12, FGA, EIF5, ARF6, PCBP2, PARVB, AP3B1, H2BC12L, RARS1, HBB, PRDX4, AMBP, CPN1, SNRPD2, PSMA4, EIF2S2, ITPR1, ADAMTSL4, SEPTIN2, BTF3L4, KPRP, PSMA2, MFGE8, ATP5F1D, FKBP3, HSP90B1, DLST, SSR1, PLXDC2, MIF, KRT15, HSPA8, MST1, RPL23, ILF3, TMT1A, PDGFB, CD47, RAB10, PF4, PRDX5, BCAP31, HTRA1, C1R, ZG16B, SERPINA10, TXN, MYH9, HMGB2, GPD2, CTSA, CD5L, PRDX3, CFB, JCHAIN, IGF2R, FGB, PROCR, CHMP6, ALB, IHH, EMC7, ACLY, APOC4, NDNF, HAS1, PLA2G2A, APOA2, PDCD10, KRT1, PCOLCE, KLKB1, RPL6, HNRNPA2B1, VIT, MASP1, VASP, FBLN1, ATL3, ASPRV1, C5, EIF1AY, KRT86, BZW2, PDIA5, KRT6B, CCL21, ITGA2, ACP5, H2AX, EIF4A1, IGFBP6, RAB7A, GOLT1B, GSDMA, CASP14, STIP1, ATP2A3, ANTXR1, IMPDH2, PMM2, SLC25A5, ICAM2, EIF5A, MMP19, DMKN, SEMA3B, AFM, ME2, APEX1, SAR1B, ARL6IP5, SCGB3A2, H4C1, ARPC4, GUCY1A1, SEPTIN11, PSMD2, CISD2, GALNT2, IFI27, MAN1A1, PLEK, ANGPTL3, CTSB, POSTN, EIF4G1, NARS1, HNRNPD, STXBP2, FLNA, CEACAM5, ANG, MPO, CTSL, APOA4, TPM4, TPM1, TNFAIP8, RNASE7, KRT13, RAP1A, EIF4B, RAB2A, CPN2, ST13, TGFB1I1, GCC2, DBN1, PLG, NSF, PSMC3, CCL5, ST6GAL1, ANXA5, ARHGAP18, PZP, ATP1A1, CNN2, TNXB, GNAI2, DECR1, PON1, SERPING1, APP, NPEPPS, FERMT3, ITGAM, CTSS, RPL22, S100A11, PDIA6, BIN1, IQGAP1, APOD, PDGFD, CDH5, CEMIP, SLC2A3, FCGR3A
Column: CTM2-14-e1624-s012.xlsx-Table_S5a-ID

Genes (34): PDCD1LG2, CXCL10, KITLG, CD80, CD274, IL17A, IL18, IL27, IL22, CCL5, CCL2, EGF, CD28, LIF, IL15, VEGFD, IL5, IL2, CTLA4, TNF, IL7, TNFRSF14, IL13, IL4, CD27, FGF2, IL10, HGF, BDNF, IL6, TNFRSF18, IL9, BTLA, IDO1
Column: CTM2-14-e1624-s009.docx-0-Table_S6_Circulating_cytokines_detected_at_1st_3rd_5th_immunotherapy

Genes (63): SAA1, CFHR5, SAA2, HAS1, ILF3, MINPP1, IGFBP4, APOC1, FTL, ARSG, HRNR, HPR, DCXR, ILF2, SLPI, ECM2, ST6GAL1, SERPINA11, CCL18, ADAMTS13, PLA2G2A, C1QB, HLA-DRB1, SFTPB, CXCL12, IGFBP2, HNRNPC, SELENOP, SERPINA5, IGFALS, LBP, RBMX, C1QA, CEACAM5, RCC2, PSMC1, CRP, APOM, C9, TTN, SRPX, HRG, COL18A1, ERFE, MFGE8, CXCL10, HNRNPA1, TFPI2, RUNDC3A, CFHR1, DBT, GDE1, RNASE1, PCOLCE2, COG3, AHSG, GLIPR2, CD59, CD5L, CCL16, C1QC, HTRA1, CFHR2
Column: CTM2-14-e1624-s004.xlsx-Table_S8-category1

Paper: PMC10928447
